Source: Rummagene, which extracts columns of genes from supplementary tables. Genes are given as human symbols even where the study used another organism, and not in the table's order.

Genes (13): PTAFR HSPA1A KCNJ15 ATP2B4 KLF2 KCNJ2 BCL2L11 CX3CR1 RPTOR STEAP4 VEZF1 NIBAN1 IL1B
Column: main.nxml--Genes
Caption: with SS or ΔBP, and there were nine RNAs associated with SSBP in total (**Table 5**)  Associations of RNAs with salt sensitivity of blood pressureOR (95%CI)KCNQ1OT1SLC8A1-AS1hsa-miR-362–5phsa-miR-423–5pIL1BBCL2L11KCNJ15CX3CR1KLF2VEZF1STEAP4ATP2B4

Genes (8): STEAP4 KLF2 IL1B ATP2B4 KCNJ15 VEZF1 CX3CR1 BCL2L11
Column: main.nxml--Variables; mmc1.docx-0-Gene

Genes (83): BCL2L11 FADD ZAP70 TBKBP1 SLAMF7 GFI1B APBB1IP SELPLG ARHGEF2 KIAA0040 KLF2 CCNL2 RSRP1 SH2D3C PPP4R3B CX3CR1 DPF2 VEZF1 GIMAP5 MID1IP1 GIMAP8 TBX21 ARHGAP25 B4GALT5 TTC16 LFNG FCRL6 GIMAP6 SH3BP5L TIPE2 TFIP11 IRF2BPL TNFRSF1A ZNF217 PTAFR NUAK2 NATD1 GDPD3 FRAT2 IKZF3 NFE2L1 MED12 CITED2 LAG3 ALAS1 DAXX TUT7 RIPOR2 ZFP36L1 SOWAHD CHST11 PRAG1 MLEC TIGD3 TECPR2 C2orf42 CASP2 MANSC1 GRAP2 TARP RNF34 BICD2 DYNC1H1 CEP250 SP110 GIMAP1 ITGA5 POGZ C11orf68 CMKLR1 IL1B GIMAP4 GPR68 HSPA1A KLHL21 SBNO1 IFNAR2 MED18 KCNJ2 RBM47 EOMES SAP25 PTPN7
Column: mmc2.docx-0-mRNA
Caption: Multimedia component 2

Genes (85): RIPOR2 IKZF3 B9D2 ZNF831 PTAFR KCNJ2 GIMAP4 KLF2 CMKLR1 CITED2 PRR5L SIRPA SELPLG BBC3 ATP2B4 B4GALT5 SIRPB2 MID1IP1 NATD1 GPR68 FADD LFNG CCNL2 HSPA1A LRG1 DYNC1H1 FRAT2 BCL6 SLAMF7 MLEC KCNJ15 ALAS1 CCR5 PLEKHF1 SAP25 IL1B CD2 C2orf42 DAXX RSRP1 STEAP4 CEP250 GP9 POGZ MPIG6B SP110 SLC12A7 ZNF217 ABCA2 TOB2 NIBAN1 SH2D3C RNF34 TIPE2 PPP4R3B GIMAP6 ITGA5 GRAP2 APMAP NUAK2 VEZF1 IFFO2 IRF2BPL TUT7 RPTOR BCL2L11 CARD6 TECPR2 SEMA4C KLHL21 PRAG1 TNFRSF1A IFNAR2 TIGD3 ZAP70 ZFP36L1 HLX KIAA0040 APBB1IP CHST11 CXCR2 MANSC1 SBNO1 PAQR8 RBM47
Column: mmc2.docx-0-mRNA_1
Caption: Multimedia component 2

Paper: PMC10731005
